Paper: PMC3218891
Source: Rummagene, which extracts columns of genes from supplementary tables. Genes are given as human symbols even where the study used another organism, and not in the table's order.

Column: ar3344.nxml--Normalized_to_Day_0
Caption: Treatment of MSCs with B, C, NCA and NCT for **2**  Fold changes in gene expression data for media conditions B, C, NCA and NCT Significance greater than two-fold relative to Day 0 MSCs or Basal in bold and underlined; + = fold increase & - = fold decrease (P < 0BGNGPC1KRT19LAMB1SOX9BGLAPPPARGACANCOL1A1COL10A1-1.0COL3A1elnHAS1ADAMTS4ADAMTS5MMP1MMP13MMP14MMP2MMP3MMP9TIMP1+1.46TIMP3TGFB1TGFB2TGFB3TGFBR1TGFBR2CTGFEGFFGF1IGF1PDGFAWISP1IL1BTNF+1.3BDNFNGFTAC4
Genes (6): CASP3, COL2A1, IVD, MSC, TGFB1, TIMP2

Column: ar3344.nxml--Normalized_to_Basal
Genes (38): ACAN, ADAMTS4, ADAMTS5, BDNF, BGLAP, BGN, CCN2, CCN4, COL10A1, COL1A1, COL3A1, EGF, FGF1, GPC1, HAS1, IGF1, IL1B, KRT19, LAMB1, MMP1, MMP13, MMP14, MMP2, MMP3, MMP9, NGF, PDGFA, PPARG, SOX9, TAC4, TGFB1, TGFB2, TGFB3, TGFBR1, TGFBR2, TIMP1, TIMP3, TNF

Column: ar3344-S2.DOCX-0-Abbreviation
Caption: Each pellet was lysed with 300 μl RNeasy Lysis RLT buffer (Qiagen: 79**2**)  Additional file 2Table S2. The complete gene names of the 42 genes associated with NP phenotype assessed  Click here for file
Genes (34): ACAN, BDNF, BGLAP, BGN, CCN2, COL10A1, COL1A1, COL2A1, COL3A1, EFS, EGF, ELN, FGF1, GPC1, HAS1, IGF1, KRT19, LAMB1, MMP1, MMP13, MMP14, MMP2, MMP3, MMP9, NGF, PDGFA, PPARG, SNX9, SOX9, TAC4, TIMP1, TIMP2, TIMP3, TNF
